Paper: PMC4332478
Source: Rummagene, which extracts columns of genes from supplementary tables. Genes are given as human symbols even where the study used another organism, and not in the table's order.

Column: pcbi.1003983.s002.xls-Sheet1-Table_S2
Caption: regulators expected by chance, with 92 amplified and 579 deleted selected genes (S1 Text; **S2**)  Top regulators (1% cutoff level) for copy-number profiles (amplified genes).(XLS)  Click here for additional data file
Genes (89): ADCY8, ADSS1, ADSS2, AGAP2, AKAP3, AKR1B1, AKT1, AKT3, ANKIB1, ASAP1, ATP6V0A4, AVIL, B4GALNT1, C14orf180, C7orf33, CAPZA2, CATSPERE, CCND2, CCNE1, CDK6, CEP170, CHIC2, CNPY1, CNTNAP2, COL4A1, CTDSP2, CYRIB, DCDC1, DDX1, DNAJC24, DYRK4, EGFR, EN2, FERRY3, FGFR3, GGA3, GRB2, GSDMC, HIPK3, HS1BP3, IMMP1L, INF2, INSIG1, INSR, IRS2, KCNH2, KLHDC10, KRIT1, LAPTM4A, LDAH, LETM1, MDM2, MDM4, MGAM, MIF4GD, MYCN, MYO16, NDUFA9, OS9, PARP11, PDGFRA, PDPN, PIK3CA, POU5F1B, PPP1R15B, PRDM2, PRSS1, PRSS58, PUM2, RDH14, RECQL5, RHOB, SAMD9, SCIMP, SDCCAG8, SIVA1, SOX2, SUMO2, TAS2R39, TCAF1, TCAF2, TIGAR, TMEM179, TMEM209, TSFM, TSPAN31, VPS50, WDR35, ZBTB42

Column: pcbi.1003983.s006.xls-Sheet1-Table_S6_Survival_curves_p-values_for_amplified_and_deleted_genes
Caption: displayed in Tables 3 and 4 have significant p-values < 0.05 (Fig. 4 and **S6 Table**)  Survival curves p-values for amplified and deleted genes.(XLS)  Click here for additional data file
Genes (44): ADCY8, ARID2, ART5, ASAP1, ATAD1, CATSPERE, CCNE1, CDKN2A, CDKN2B, CHIC2, COL4A1, CRACR2B, CSMD1, DDX1, DMRTA2, EGFR, EVI2A, EVI2B, FGFR3, FLT4, GSDMC, HBD, IDI1, IDI2, INSR, KLLN, KRIT1, KRTAP5-6, MDM4, MOB2, MUC4, MYCN, OMG, PAOX, PDGFRA, PIK3CA, PRDM2, PTEN, RHOB, SCIMP, SDCCAG8, TAFA5, TBC1D30, WDR37

Column: pcbi.1003983.s003.xls-Sheet1-Table_S3
Caption: by chance, with 92 amplified and 579 deleted selected genes (S1 Text; S2 and **S3**)  Top regulators (1% cutoff level) for copy-number profiles (deleted genes).(XLS)  Click here for additional data file
Genes (541): ACAP2, ACOT1, ACOT2, ACTN1, ADAD2, ADAMTS18, ADAMTS20, ADARB2, ADGB, ADRA1B, AGT, AHCTF1, AHNAK2, AIDA, AJAP1, AKT1, AMBRA1, ANGEL2, ANO6, API5, APOD, ARF4, ARG2, ARHGAP17, ARHGAP18, ARID2, ARIH2, ARPP21, ART5, ATAD1, ATG13, ATOX1, ATP13A4, ATP1B2, ATXN3, AVPR1A, AZI2, BET1L, BROX, BTNL3, BTNL8, BTNL9, C11orf42, C14orf132, C14orf39, C1QTNF2, C1orf115, C1orf174, C1orf198, C1orf35, C5orf47, C6orf58, CAB39L, CACNG3, CADM2, CADPS, CAND1, CATSPER2, CAVIN3, CBLN2, CBY3, CCDC18, CCDC69, CCKBR, CCNG1, CCNJL, CD33, CDADC1, CDC42BPA, CDC50B, CDH13, CDKN1B, CDKN2A, CDKN2B, CDKN2C, CENPF, CEP19, CHD5, CHMP2B, CLBA1, CLDND2, CLEC12A, CLEC12B, CLEC18B, CLEC1A, CLEC1B, CLEC7A, CLEC9A, CLK4, CMTM6, CMTM7, CMTM8, CNDP1, CNGA4, CNST, COG2, COL23A1, COQ8A, CRACR2B, CRYM, CSMD1, CTBP1, CTSD, CTU1, DAAM1, DACT1, DBX2, DFFB, DIO2, DIPK1A, DIPK1C, DISP1, DLG1, DMRTA1, DMRTA2, DNAH14, DOCK2, DPY19L2, DR1, DRD1, DTL, DUSP10, DYNLT2B, DYRK2, EARS2, EBF1, EBPL, EFHD1, EGLN1, EIF4E1B, EML1, EML5, ENO1, EPHA3, EPHX1, EPM2A, ERC2, ERRFI1, ESRRG, ETFB, EVI2A, EVI2B, EVI5, EXOC3L4, EXOC8, EYA4, FABP6, FAF1, FAM114A2, FAM153A, FAM177B, FAM43A, FBXO15, FBXO30, FBXO45, FBXW11, FGF12, FHIP1B, FHIT, FLT4, FNDC3A, FOXF1, FSAF1, FYN, G3BP1, GABRA1, GABRA6, GABRB2, GABRG2, GADL1, GALNT2, GFI1, GGA2, GIGYF2, GJA1, GLRA1, GM2A, GNAI2, GNPAT, GNS, GOLGA8A, GOLGA8B, GPATCH2, GPD1L, GPHB5, GPRC5D, GPRIN1, GPX3, GRIA1, GRIN2B, GRIP1, GRK6, GSG1, GTF3C6, GUK1, H2AJ, H3-4, HAND1, HARBI1, HBD, HBE1, HBG2, HBS1L, HEATR4, HEBP1, HELB, HHIPL1, HK3, HMGA2, HMMR, HRAS, HS3ST4, HYDIN, IDI1, IDI2, IFITM1, IFITM10, IFITM2, IFITM3, IFITM5, IFNA1, IFNA13, IFNA14, IFNA2, IFNA5, IFNA6, IFNA8, IFNE, IFNG, IGLON5, IL12B, IL22, IL26, INF2, IRAK3, IRAK4, IRF8, IRGM, ITPKB, JMJD4, KCNH1, KCNIP1, KCNJ13, KCNK2, KCNRG, KIAA0586, KIAA1143, KICS2, KIF4B, KLC1, KLK10, KLK11, KLK12, KLK13, KLK14, KLK9, KLLN, KLRC3, KPNA3, KRTAP5-3, KRTAP5-5, KRTAP5-6, LAMA4, LCMT2, LDAF1, LEMD3, LIM2, LMNTD2, LMO3, LPAR6, LPCAT4, LPGAT1, LRIG1, LRIG3, LRP1B, LRRC4C, LRRC56, LSAMP, LSG1, LSP1, LTV1, LYRM1, MAPDA, MARK1, MARK3, MAT2B, MB21D2, MC1R, MDK, MEGF6, MFAP3, MNAT1, MOB2, MON2, MOSMO, MSX2, MTAP, MTARC1, MTARC2, MUC20, MUC4, NCBP2, NEK2, NELL2, NENF, NETO1, NF1, NKG7, NLRP6, NMUR2, NPAS3, NRXN3, NUDCD2, NUP107, OLR1, OMG, OR2V2, OR2Y1, OR4A47, OR4F29, OR51A2, OR51A4, OR51B5, OR51E2, OR51F1, OR51I2, OR51M1, OR51V1, OR52A1, OR52A5, OR52B2, OR52D1, OR52E6, OR52E8, OR52M1, OR52N1, OR52N2, OR52N4, OR52N5, OR52W1, OR56A1, OR56A3, OR56A4, OR56B4, OSTN, OXSR1, PAK2, PAOX, PARK7, PCYT1A, PDE12, PDZD9, PER3, PGBD4, PGBD5, PGGHG, PHACTR2, PHF11, PIGZ, PIK3C2G, PKD1L2, PKP3, PLAAT1, PLAGL1, PLN, POLR3E, POU1F1, PPM1A, PPP1R2, PPP2R5A, PRB1, PRB2, PRDM7, PROS1, PRSS38, PRSS50, PSEN2, PTEN, PTGR3, PTPN14, PTTG1, PTTG1IP, PUS7L, PWWP2A, PYDC2, QKI, RAD51B, RAP1B, RASSF3, RASSF7, RB1, RBMS3, RCBTB1, RCBTB2, RCOR3, RERE, RERGL, RFPL4B, RIC8A, RNF145, RNF168, RNH1, ROBO2, RPL13, RPL22, RPL5, RPS6KC1, RRM1, RXYLT1, SAT2, SAXO6, SCAF11, SCAP, SCCPDH, SCGB3A1, SCNN1B, SCNN1G, SENP5, SERINC1, SERPINA11, SETDB2, SFMBT1, SFXN1, SGCD, SHBG, SHPRH, SIGIRR, SIGLEC7, SIGLEC9, SIRT3, SIVA1, SIX1, SIX4, SIX6, SLC12A6, SLC15A5, SLC16A10, SLC16A7, SLC22A13, SLC22A14, SLC36A1, SLC36A2, SLC36A3, SLC38A6, SLC45A1, SLC5A11, SLC7A5, SLU7, SMARCC1, SMYD2, SMYD3, SNAP47, SNCB, SPARC, SPATA17, SPSB1, SRGAP1, STK10, STT3B, STUM, STX11, SYT16, SYT8, TAF5L, TAFA2, TAFA5, TAS2R30, TAS2R31, TAS2R43, TAS2R46, TBC1D30, TBK1, TBPL1, TFB2M, TFRC, TGM7, THEMIS, TIMM21, TLX3, TM4SF19, TMCO5A, TMEM158, TMEM63A, TMEM63C, TMEM80, TNFRSF9, TNIP1, TNK2, TNNI2, TNNT3, TP53, TP53BP2, TRAK1, TRH, TRIM13, TRIM17, TRIM22, TRIM41, TRIM5, TRIM52, TRIM67, TRIM7, TRMT5, TSHZ1, TSPAN17, TTC1, TTC17, TUBB3, TUBE1, TUBGCP4, TWF1, UBLCP1, UBTD2, UBXN7, UNC5A, UQCRC2, URB2, USH2A, USP15, UTRN, VAMP3, VASH2, VAV2, VNN1, VSIG10L, WDR37, WDR53, WDR59, WIF1, ZBED8, ZBTB42, ZCWPW2, ZDHHC19, ZFHX3, ZFP36L1, ZNF300, ZNF670, ZNF695, ZNF717, ZSCAN29, ZZEF1
